Paper: PMC8292482 (part 4 of 4)
Source: Rummagene, which extracts columns of genes from supplementary tables. Genes are given as human symbols even where the study used another organism, and not in the table's order.

Column: 41598_2021_92993_MOESM3_ESM.xlsx-sTable3-Unnamed_179
Caption: for WLI included locomotion, behavior, nervous system development, neuron projection and neurogenesis (Supplementary Table **S3**)  Supplementary Table S3
Genes (10): MMS19 MYL3 MYO10 POLR1B PTPRN2 RAB13 S1PR1 SCARB1 SGCD STK32B

Column: 41598_2021_92993_MOESM3_ESM.xlsx-sTable3-Unnamed_180
Caption: for WLI included locomotion, behavior, nervous system development, neuron projection and neurogenesis (Supplementary Table **S3**)  Supplementary Table S3
Genes (9): MRC1 MYL4 MYO16 PRKCB RAB14 SART3 SCFD1 SH3GL1 STK39

Column: 41598_2021_92993_MOESM3_ESM.xlsx-sTable3-Unnamed_181
Caption: for WLI included locomotion, behavior, nervous system development, neuron projection and neurogenesis (Supplementary Table **S3**)  Supplementary Table S3
Genes (8): MSI2 MYO1B MYO3B RAB8A SCARB1 SDCCAG8 SH3RF1 SULF2

Column: 41598_2021_92993_MOESM3_ESM.xlsx-sTable3-Unnamed_182
Caption: for WLI included locomotion, behavior, nervous system development, neuron projection and neurogenesis (Supplementary Table **S3**)  Supplementary Table S3
Genes (8): MTAP MYOCD PRLR RAD54L SCFD1 SF3A1 SLC11A2 SUSD5

Column: 41598_2021_92993_MOESM3_ESM.xlsx-sTable3-Unnamed_183
Caption: for WLI included locomotion, behavior, nervous system development, neuron projection and neurogenesis (Supplementary Table **S3**)  Supplementary Table S3
Genes (10): MTHFD1L NAA16 NAPB PROM1 RAB13 RADIL SDCCAG8 SH3GL1 SLC1A3 SYT1

Column: 41598_2021_92993_MOESM3_ESM.xlsx-sTable3-Unnamed_184
Caption: for WLI included locomotion, behavior, nervous system development, neuron projection and neurogenesis (Supplementary Table **S3**)  Supplementary Table S3
Genes (10): MTHFS NAV2 NBAS PRPF40A RAB14 RAPGEF2 SF3A1 SIN3B SLC1A5 SYT9

Column: 41598_2021_92993_MOESM3_ESM.xlsx-sTable3-Unnamed_185
Caption: for WLI included locomotion, behavior, nervous system development, neuron projection and neurogenesis (Supplementary Table **S3**)  Supplementary Table S3
Genes (10): MTMR2 NAV3 NCBP1 PTEN RAB8A RBFOX1 SH3GL1 SLC11A2 SLC25A15 TAF1B

Column: 41598_2021_92993_MOESM3_ESM.xlsx-sTable3-Unnamed_186
Caption: for WLI included locomotion, behavior, nervous system development, neuron projection and neurogenesis (Supplementary Table **S3**)  Supplementary Table S3
Genes (10): MYH4 NBN NCS1 PTPN2 RAPGEF2 RBM46 SIN3B SLC1A5 SLC29A3 TBCK

Column: 41598_2021_92993_MOESM3_ESM.xlsx-sTable3-Unnamed_187
Caption: for WLI included locomotion, behavior, nervous system development, neuron projection and neurogenesis (Supplementary Table **S3**)  Supplementary Table S3
Genes (9): MYO10 NCOA2 NEBL PTPRG RERE SLC11A2 SLC2A3 SLIT3 THBS2

Column: 41598_2021_92993_MOESM3_ESM.xlsx-sTable3-Unnamed_188
Caption: for WLI included locomotion, behavior, nervous system development, neuron projection and neurogenesis (Supplementary Table **S3**)  Supplementary Table S3
Genes (9): MYO16 NCS1 NECAB3 PTPRK RFTN1 SLC1A5 SLC31A1 SMARCC1 TNNI3K

Column: 41598_2021_92993_MOESM3_ESM.xlsx-sTable3-Unnamed_189
Caption: for WLI included locomotion, behavior, nervous system development, neuron projection and neurogenesis (Supplementary Table **S3**)  Supplementary Table S3
Genes (9): MYO1B NEDD4L PTPRM RIC1 RND2 SLC38A3 SLIT3 SMOC1 TP53RK

Column: 41598_2021_92993_MOESM3_ESM.xlsx-sTable3-Unnamed_190
Caption: for WLI included locomotion, behavior, nervous system development, neuron projection and neurogenesis (Supplementary Table **S3**)  Supplementary Table S3
Genes (9): NAA16 NEDD9 NFIA RAB13 RND2 ROBO1 SMARCC1 SPAG1 TPK1

Column: 41598_2021_92993_MOESM3_ESM.xlsx-sTable3-Unnamed_191
Caption: for WLI included locomotion, behavior, nervous system development, neuron projection and neurogenesis (Supplementary Table **S3**)  Supplementary Table S3
Genes (9): NCOA2 NELL2 NID1 RAB14 ROBO1 RPGR SLC8B1 SMOC1 TRHDE

Column: 41598_2021_92993_MOESM3_ESM.xlsx-sTable3-Unnamed_192
Caption: for WLI included locomotion, behavior, nervous system development, neuron projection and neurogenesis (Supplementary Table **S3**)  Supplementary Table S3
Genes (9): NCS1 NKTR RAB8A RPGR RSPO2 SLC9A2 SPAG1 SPATA6 TRIM37

Column: 41598_2021_92993_MOESM3_ESM.xlsx-sTable3-Unnamed_193
Caption: for WLI included locomotion, behavior, nervous system development, neuron projection and neurogenesis (Supplementary Table **S3**)  Supplementary Table S3
Genes (9): NDUFS3 NLGN1 NLRC5 RAD18 RUNX3 SCFD1 SNX20 SPECC1 TRIP6

Column: 41598_2021_92993_MOESM3_ESM.xlsx-sTable3-Unnamed_194
Caption: for WLI included locomotion, behavior, nervous system development, neuron projection and neurogenesis (Supplementary Table **S3**)  Supplementary Table S3
Genes (9): NDUFS4 NOX4 RAD54L SCEL SCN10A SNX27 SPATA6 SPEF2 TTLL7

Column: 41598_2021_92993_MOESM3_ESM.xlsx-sTable3-Unnamed_195
Caption: for WLI included locomotion, behavior, nervous system development, neuron projection and neurogenesis (Supplementary Table **S3**)  Supplementary Table S3
Genes (10): NEDD4L NOS1 NPW RADIL SCFD1 SCN1A SORCS2 SPECC1 SSH2 USP32

Column: 41598_2021_92993_MOESM3_ESM.xlsx-sTable3-Unnamed_196
Caption: for WLI included locomotion, behavior, nervous system development, neuron projection and neurogenesis (Supplementary Table **S3**)  Supplementary Table S3
Genes (9): NEDD9 NPAS1 NRXN2 RAPGEF2 SCN10A SDCCAG8 SPEF2 STX4 VRK1

Column: 41598_2021_92993_MOESM3_ESM.xlsx-sTable3-Unnamed_197
Caption: for WLI included locomotion, behavior, nervous system development, neuron projection and neurogenesis (Supplementary Table **S3**)  Supplementary Table S3
Genes (10): NFX1 NPAS2 NTRK3 RBFOX1 SDCCAG8 SELE SPEF2 SSH2 STXBP5 WDFY3

Column: 41598_2021_92993_MOESM3_ESM.xlsx-sTable3-Unnamed_198
Caption: for WLI included locomotion, behavior, nervous system development, neuron projection and neurogenesis (Supplementary Table **S3**)  Supplementary Table S3
Genes (10): NLRC5 NPFF NUDT5 RBM46 SELL SEMA3C SRGAP3 STX4 SULF2 ZBTB8A

Column: 41598_2021_92993_MOESM3_ESM.xlsx-sTable3-Unnamed_199
Caption: for WLI included locomotion, behavior, nervous system development, neuron projection and neurogenesis (Supplementary Table **S3**)  Supplementary Table S3
Genes (10): NOX4 NRAP OPN1MW RERE SEMA3C SEMA4D SRP9 STXBP5 SVIL ZC3H11A

Column: 41598_2021_92993_MOESM3_ESM.xlsx-sTable3-Unnamed_200
Caption: for WLI included locomotion, behavior, nervous system development, neuron projection and neurogenesis (Supplementary Table **S3**)  Supplementary Table S3
Genes (9): NRG3 NTRK3 PACS1 SEMA4D SH2B2 SSH2 SULF2 SYNPO2 ZC3H12C

Column: 41598_2021_92993_MOESM3_ESM.xlsx-sTable3-Unnamed_201
Caption: for WLI included locomotion, behavior, nervous system development, neuron projection and neurogenesis (Supplementary Table **S3**)  Supplementary Table S3
Genes (10): NUMA1 ODAM PAM RND2 SERPINA7 SHANK2 STK39 SVIL SYT1 ZDHHC15

Column: 41598_2021_92993_MOESM3_ESM.xlsx-sTable3-Unnamed_202
Caption: for WLI included locomotion, behavior, nervous system development, neuron projection and neurogenesis (Supplementary Table **S3**)  Supplementary Table S3
Genes (9): NUP88 OSTC PARD3 ROBO1 SHANK2 SIN3B STX4 SYNPO2 SYT9

Column: 41598_2021_92993_MOESM3_ESM.xlsx-sTable3-Unnamed_203
Caption: for WLI included locomotion, behavior, nervous system development, neuron projection and neurogenesis (Supplementary Table **S3**)  Supplementary Table S3
Genes (9): NUP98 OXR1 PARD3B RPGR SHISA6 SLCO1A2 STXBP5 SYT1 TAF1B

Column: 41598_2021_92993_MOESM3_ESM.xlsx-sTable3-Unnamed_204
Caption: for WLI included locomotion, behavior, nervous system development, neuron projection and neurogenesis (Supplementary Table **S3**)  Supplementary Table S3
Genes (10): OLFM4 PACS1 PARVA RSPO2 SLC13A2 SMOC1 SYNPO2 SYT9 TBCK ZNF418

Column: 41598_2021_92993_MOESM3_ESM.xlsx-sTable3-Unnamed_205
Caption: for WLI included locomotion, behavior, nervous system development, neuron projection and neurogenesis (Supplementary Table **S3**)  Supplementary Table S3
Genes (9): OPRM1 PAK5 PCCA RUNX3 SLC16A11 SNAP25 SYT1 TAF1B TCF4

Column: 41598_2021_92993_MOESM3_ESM.xlsx-sTable3-Unnamed_206
Caption: for WLI included locomotion, behavior, nervous system development, neuron projection and neurogenesis (Supplementary Table **S3**)  Supplementary Table S3
Genes (10): OTOF PAM PDE10A SCEL SLC16A13 SOS1 SYT9 TBCK TENM3 ZMYM6

Column: 41598_2021_92993_MOESM3_ESM.xlsx-sTable3-Unnamed_207
Caption: for WLI included locomotion, behavior, nervous system development, neuron projection and neurogenesis (Supplementary Table **S3**)  Supplementary Table S3
Genes (10): PARD3 PARD3B PDE11A SCFD1 SLC22A23 SPAG16 TBC1D10A TCF4 TENM4 ZSCAN2

Column: 41598_2021_92993_MOESM3_ESM.xlsx-sTable3-Unnamed_208
Caption: for WLI included locomotion, behavior, nervous system development, neuron projection and neurogenesis (Supplementary Table **S3**)  Supplementary Table S3
Genes (9): PARD3B PARD6G PDE4D SCN10A SLC29A3 SPOCK1 TBCK TENM3 TEX11

Column: 41598_2021_92993_MOESM3_ESM.xlsx-sTable3-Unnamed_209
Caption: for WLI included locomotion, behavior, nervous system development, neuron projection and neurogenesis (Supplementary Table **S3**)  Supplementary Table S3
Genes (9): PARP10 PARVA PDE5A SDCCAG8 SLC2A12 STAT5B TECPR2 TENM4 TFCP2L1

Column: 41598_2021_92993_MOESM3_ESM.xlsx-sTable3-Unnamed_210
Caption: for WLI included locomotion, behavior, nervous system development, neuron projection and neurogenesis (Supplementary Table **S3**)  Supplementary Table S3
Genes (9): PARP14 PCCA PDGFC SEMA3C SLC30A4 SUDS3 TEX11 TGFBI TM7SF3

Column: 41598_2021_92993_MOESM3_ESM.xlsx-sTable3-Unnamed_211
Caption: for WLI included locomotion, behavior, nervous system development, neuron projection and neurogenesis (Supplementary Table **S3**)  Supplementary Table S3
Genes (9): PCCA PCSK5 PDLIM5 SEMA4D SLC30A7 SUFU TFCP2L1 THBS2 TM9SF3

Column: 41598_2021_92993_MOESM3_ESM.xlsx-sTable3-Unnamed_212
Caption: for WLI included locomotion, behavior, nervous system development, neuron projection and neurogenesis (Supplementary Table **S3**)  Supplementary Table S3
Genes (9): PDE10A PDE1B PDPK1 SH2B2 SLC47A2 SUZ12 TGFBI TMC1 TOM1L2

Column: 41598_2021_92993_MOESM3_ESM.xlsx-sTable3-Unnamed_213
Caption: for WLI included locomotion, behavior, nervous system development, neuron projection and neurogenesis (Supplementary Table **S3**)  Supplementary Table S3
Genes (9): PDE11A PDE4D PHF2 SHANK2 SLC7A7 SYCP1 THBS2 TMEM144 TRIM37

Column: 41598_2021_92993_MOESM3_ESM.xlsx-sTable3-Unnamed_214
Caption: for WLI included locomotion, behavior, nervous system development, neuron projection and neurogenesis (Supplementary Table **S3**)  Supplementary Table S3
Genes (9): PDE4D PDE6G PHKB SHISA6 SLC35D4 SLC9A2 SYNE3 TOM1L2 TRPM1

Column: 41598_2021_92993_MOESM3_ESM.xlsx-sTable3-Unnamed_215
Caption: for WLI included locomotion, behavior, nervous system development, neuron projection and neurogenesis (Supplementary Table **S3**)  Supplementary Table S3
Genes (9): PDGFC PDZRN4 PLCG2 SIN3B SLC9A9 TAPT1 TMEM266 TRIM37 TTC8

Column: 41598_2021_92993_MOESM3_ESM.xlsx-sTable3-Unnamed_216
Caption: for WLI included locomotion, behavior, nervous system development, neuron projection and neurogenesis (Supplementary Table **S3**)  Supplementary Table S3
Genes (8): PDILT PEAK1 PLEK SLCO1A2 TBPL1 TNFAIP2 TRPM1 UVRAG

Column: 41598_2021_92993_MOESM3_ESM.xlsx-sTable3-Unnamed_217
Caption: for WLI included locomotion, behavior, nervous system development, neuron projection and neurogenesis (Supplementary Table **S3**)  Supplementary Table S3
Genes (9): PDLIM5 PEX14 PLEKHA7 SLK SMOC1 TCF4 TOM1L2 TTC8 VRK1

Column: 41598_2021_92993_MOESM3_ESM.xlsx-sTable3-Unnamed_218
Caption: for WLI included locomotion, behavior, nervous system development, neuron projection and neurogenesis (Supplementary Table **S3**)  Supplementary Table S3
Genes (9): PDPK1 PHLDB3 PLXNA4 SMDT1 SNAP25 TEAD4 TRIP6 UVRAG WAC

Column: 41598_2021_92993_MOESM3_ESM.xlsx-sTable3-Unnamed_219
Caption: for WLI included locomotion, behavior, nervous system development, neuron projection and neurogenesis (Supplementary Table **S3**)  Supplementary Table S3
Genes (9): PHKB PHLPP2 POU1F1 SNAP25 SOS1 THRB TRPM1 VRK1 WRAP73

Column: 41598_2021_92993_MOESM3_ESM.xlsx-sTable3-Unnamed_220
Caption: for WLI included locomotion, behavior, nervous system development, neuron projection and neurogenesis (Supplementary Table **S3**)  Supplementary Table S3
Genes (9): PICALM PIK3C2B POU3F3 SNX20 SPAG16 TIAM2 TTC8 WAC XPO1

Column: 41598_2021_92993_MOESM3_ESM.xlsx-sTable3-Unnamed_221
Caption: for WLI included locomotion, behavior, nervous system development, neuron projection and neurogenesis (Supplementary Table **S3**)  Supplementary Table S3
Genes (9): PITPNM3 PLCG2 PRDM5 SORCS2 SPOCK1 TLR5 UBE2J1 WRAP73 XRCC4

Column: 41598_2021_92993_MOESM3_ESM.xlsx-sTable3-Unnamed_222
Caption: for WLI included locomotion, behavior, nervous system development, neuron projection and neurogenesis (Supplementary Table **S3**)  Supplementary Table S3
Genes (9): PITX3 PLD1 PRKCZ SORD STAT5B TMEM135 UVRAG XPO1 YEATS2

Column: 41598_2021_92993_MOESM3_ESM.xlsx-sTable3-Unnamed_223
Caption: for WLI included locomotion, behavior, nervous system development, neuron projection and neurogenesis (Supplementary Table **S3**)  Supplementary Table S3
Genes (8): PKIA PLEK SPAG16 SUDS3 TMEM65 WWC1 XRCC4 ZDHHC15

Column: 41598_2021_92993_MOESM3_ESM.xlsx-sTable3-Unnamed_224
Caption: for WLI included locomotion, behavior, nervous system development, neuron projection and neurogenesis (Supplementary Table **S3**)  Supplementary Table S3
Genes (9): PKNOX2 PLEKHA7 PSTPIP1 SPAG17 SUFU TNFRSF21 XCL1 YEATS2 ZMYM6

Column: 41598_2021_92993_MOESM3_ESM.xlsx-sTable3-Unnamed_225
Caption: for WLI included locomotion, behavior, nervous system development, neuron projection and neurogenesis (Supplementary Table **S3**)  Supplementary Table S3
Genes (8): PLCB1 PPP4R4 PTPRD SPOCK1 SUZ12 TPPP3 XPO1 ZDHHC15

Column: 41598_2021_92993_MOESM3_ESM.xlsx-sTable3-Unnamed_226
Caption: for WLI included locomotion, behavior, nervous system development, neuron projection and neurogenesis (Supplementary Table **S3**)  Supplementary Table S3
Genes (8): PLEKHA5 PRKCQ PTPRZ1 SRP68 SYCP1 TRIM28 ZC3H11A ZMYM6

Column: 41598_2021_92993_MOESM3_ESM.xlsx-sTable3-Unnamed_227
Caption: for WLI included locomotion, behavior, nervous system development, neuron projection and neurogenesis (Supplementary Table **S3**)  Supplementary Table S3
Genes (7): PLPP3 PRKCZ PXDN SSH2 SYNE3 TRIO ZDHHC14

Column: 41598_2021_92993_MOESM3_ESM.xlsx-sTable3-Unnamed_228
Caption: for WLI included locomotion, behavior, nervous system development, neuron projection and neurogenesis (Supplementary Table **S3**)  Supplementary Table S3
Genes (5): POTEG STAT5B TAPT1 TRIP11 ZDHHC15

Column: 41598_2021_92993_MOESM3_ESM.xlsx-sTable3-Unnamed_229
Caption: for WLI included locomotion, behavior, nervous system development, neuron projection and neurogenesis (Supplementary Table **S3**)  Supplementary Table S3
Genes (6): PPP1R12B PSTPIP1 RAB14 SUFU TBL1X TRIP6

Column: 41598_2021_92993_MOESM3_ESM.xlsx-sTable3-Unnamed_230
Caption: for WLI included locomotion, behavior, nervous system development, neuron projection and neurogenesis (Supplementary Table **S3**)  Supplementary Table S3
Genes (6): PPP6R3 PTMS RAB3GAP2 SYCP1 TBPL1 UBE2J1

Column: 41598_2021_92993_MOESM3_ESM.xlsx-sTable3-Unnamed_231
Caption: for WLI included locomotion, behavior, nervous system development, neuron projection and neurogenesis (Supplementary Table **S3**)  Supplementary Table S3
Genes (6): PRC1 PTPDC1 RABEP1 SYN2 TCF4 UCHL1

Column: 41598_2021_92993_MOESM3_ESM.xlsx-sTable3-Unnamed_232
Caption: for WLI included locomotion, behavior, nervous system development, neuron projection and neurogenesis (Supplementary Table **S3**)  Supplementary Table S3
Genes (6): PRKCB PTPN20 RAF1 SYNE3 TEAD4 UCHL5

Column: 41598_2021_92993_MOESM3_ESM.xlsx-sTable3-Unnamed_233
Caption: for WLI included locomotion, behavior, nervous system development, neuron projection and neurogenesis (Supplementary Table **S3**)  Supplementary Table S3
Genes (5): PUM1 RASSF5 TAP2 TFF1 UNC5C

Column: 41598_2021_92993_MOESM3_ESM.xlsx-sTable3-Unnamed_234
Caption: for WLI included locomotion, behavior, nervous system development, neuron projection and neurogenesis (Supplementary Table **S3**)  Supplementary Table S3
Genes (5): PXDN RB1 TAPT1 THRB USH2A

Column: 41598_2021_92993_MOESM3_ESM.xlsx-sTable3-Unnamed_235
Caption: for WLI included locomotion, behavior, nervous system development, neuron projection and neurogenesis (Supplementary Table **S3**)  Supplementary Table S3
Genes (5): PRLR RERE TBCK TIAM2 VEGFC

Column: 41598_2021_92993_MOESM3_ESM.xlsx-sTable3-Unnamed_236
Caption: for WLI included locomotion, behavior, nervous system development, neuron projection and neurogenesis (Supplementary Table **S3**)  Supplementary Table S3
Genes (6): PROM1 RAB14 RHOD TECPR2 TLR5 VEZT

Column: 41598_2021_92993_MOESM3_ESM.xlsx-sTable3-Unnamed_237
Caption: for WLI included locomotion, behavior, nervous system development, neuron projection and neurogenesis (Supplementary Table **S3**)  Supplementary Table S3
Genes (6): PRPF40A RAB3GAP2 RHOJ TLR5 TMEM135 VIT

Column: 41598_2021_92993_MOESM3_ESM.xlsx-sTable3-Unnamed_238
Caption: for WLI included locomotion, behavior, nervous system development, neuron projection and neurogenesis (Supplementary Table **S3**)  Supplementary Table S3
Genes (6): PTEN RABEP1 RHPN2 TM9SF2 TMEM65 VSNL1

Column: 41598_2021_92993_MOESM3_ESM.xlsx-sTable3-Unnamed_239
Caption: for WLI included locomotion, behavior, nervous system development, neuron projection and neurogenesis (Supplementary Table **S3**)  Supplementary Table S3
Genes (6): PTGES3L RAF1 RNF144B TMC7 TNFRSF21 WDR1

Column: 41598_2021_92993_MOESM3_ESM.xlsx-sTable3-Unnamed_240
Caption: for WLI included locomotion, behavior, nervous system development, neuron projection and neurogenesis (Supplementary Table **S3**)  Supplementary Table S3
Genes (6): PTPN13 RASSF5 ROR1 SLC35D4 TPPP3 WFS1

Column: 41598_2021_92993_MOESM3_ESM.xlsx-sTable3-Unnamed_241
Caption: for WLI included locomotion, behavior, nervous system development, neuron projection and neurogenesis (Supplementary Table **S3**)  Supplementary Table S3
Genes (6): PTPN2 RBMS3 RORB TNFRSF14 TRIM28 WIPF3

Column: 41598_2021_92993_MOESM3_ESM.xlsx-sTable3-Unnamed_242
Caption: for WLI included locomotion, behavior, nervous system development, neuron projection and neurogenesis (Supplementary Table **S3**)  Supplementary Table S3
Genes (6): PTPRG RERG RTN4RL1 TNFRSF21 TRIO ZBTB7A

Column: 41598_2021_92993_MOESM3_ESM.xlsx-sTable3-Unnamed_243
Caption: for WLI included locomotion, behavior, nervous system development, neuron projection and neurogenesis (Supplementary Table **S3**)  Supplementary Table S3
Genes (6): PTPRK RHOD RXFP2 TPCN1 TRIP11 ZDHHC7

Column: 41598_2021_92993_MOESM3_ESM.xlsx-sTable3-Unnamed_244
Caption: for WLI included locomotion, behavior, nervous system development, neuron projection and neurogenesis (Supplementary Table **S3**)  Supplementary Table S3
Genes (5): PTPRM RHOJ S1PR1 TRAPPC2L TRIP6

Column: 41598_2021_92993_MOESM3_ESM.xlsx-sTable3-Unnamed_245
Caption: for WLI included locomotion, behavior, nervous system development, neuron projection and neurogenesis (Supplementary Table **S3**)  Supplementary Table S3
Genes (5): PTPRN2 RNF144B SAMD12 TRIM28 UBE2J1

Column: 41598_2021_92993_MOESM3_ESM.xlsx-sTable3-Unnamed_246
Caption: for WLI included locomotion, behavior, nervous system development, neuron projection and neurogenesis (Supplementary Table **S3**)  Supplementary Table S3
Genes (5): PXDN ROR1 SART3 TRIP11 UCHL1

Column: 41598_2021_92993_MOESM3_ESM.xlsx-sTable3-Unnamed_247
Caption: for WLI included locomotion, behavior, nervous system development, neuron projection and neurogenesis (Supplementary Table **S3**)  Supplementary Table S3
Genes (5): RAB13 RP9 SCARB1 TRIP6 UCHL5

Column: 41598_2021_92993_MOESM3_ESM.xlsx-sTable3-Unnamed_248
Caption: for WLI included locomotion, behavior, nervous system development, neuron projection and neurogenesis (Supplementary Table **S3**)  Supplementary Table S3
Genes (5): RAB14 RPS6KA5 SCFD1 TSPAN5 UNC5C

Column: 41598_2021_92993_MOESM3_ESM.xlsx-sTable3-Unnamed_249
Caption: for WLI included locomotion, behavior, nervous system development, neuron projection and neurogenesis (Supplementary Table **S3**)  Supplementary Table S3
Genes (5): RAB8A RXRG SCN2B UBE2J1 USH2A

Column: 41598_2021_92993_MOESM3_ESM.xlsx-sTable3-Unnamed_250
Caption: for WLI included locomotion, behavior, nervous system development, neuron projection and neurogenesis (Supplementary Table **S3**)  Supplementary Table S3
Genes (5): RABEPK S1PR1 SCN8A UCHL1 VEGFC

Column: 41598_2021_92993_MOESM3_ESM.xlsx-sTable3-Unnamed_251
Caption: for WLI included locomotion, behavior, nervous system development, neuron projection and neurogenesis (Supplementary Table **S3**)  Supplementary Table S3
Genes (5): RAD18 SART3 SDCBP2 UNC5C VEZT

Column: 41598_2021_92993_MOESM3_ESM.xlsx-sTable3-Unnamed_252
Caption: for WLI included locomotion, behavior, nervous system development, neuron projection and neurogenesis (Supplementary Table **S3**)  Supplementary Table S3
Genes (5): RADIL SCARB1 SF3A1 USH2A VIT

Column: 41598_2021_92993_MOESM3_ESM.xlsx-sTable3-Unnamed_253
Caption: for WLI included locomotion, behavior, nervous system development, neuron projection and neurogenesis (Supplementary Table **S3**)  Supplementary Table S3
Genes (5): RALYL SCFD1 SF3B3 VAMP1 VSNL1

Column: 41598_2021_92993_MOESM3_ESM.xlsx-sTable3-Unnamed_254
Caption: for WLI included locomotion, behavior, nervous system development, neuron projection and neurogenesis (Supplementary Table **S3**)  Supplementary Table S3
Genes (5): RAPGEF2 SCN1A SH3GL1 VEGFC WDR1

Column: 41598_2021_92993_MOESM3_ESM.xlsx-sTable3-Unnamed_255
Caption: for WLI included locomotion, behavior, nervous system development, neuron projection and neurogenesis (Supplementary Table **S3**)  Supplementary Table S3
Genes (5): RBFOX1 SDCBP2 SH3RF1 VPS51 WFS1

Column: 41598_2021_92993_MOESM3_ESM.xlsx-sTable3-Unnamed_256
Caption: for WLI included locomotion, behavior, nervous system development, neuron projection and neurogenesis (Supplementary Table **S3**)  Supplementary Table S3
Genes (5): RCSD1 SDCCAG8 SLAMF7 VSNL1 WIPF3

Column: 41598_2021_92993_MOESM3_ESM.xlsx-sTable3-Unnamed_257
Caption: for WLI included locomotion, behavior, nervous system development, neuron projection and neurogenesis (Supplementary Table **S3**)  Supplementary Table S3
Genes (5): RERE SGCD SLC31A1 VTI1A WWC3

Column: 41598_2021_92993_MOESM3_ESM.xlsx-sTable3-Unnamed_258
Caption: for WLI included locomotion, behavior, nervous system development, neuron projection and neurogenesis (Supplementary Table **S3**)  Supplementary Table S3
Genes (5): RHPN2 SH3GL1 SLC8B1 WDR1 XPA

Column: 41598_2021_92993_MOESM3_ESM.xlsx-sTable3-Unnamed_259
Caption: for WLI included locomotion, behavior, nervous system development, neuron projection and neurogenesis (Supplementary Table **S3**)  Supplementary Table S3
Genes (5): NHERF2 RIC1 SH3RF1 WFS1 ZBTB7A

Column: 41598_2021_92993_MOESM3_ESM.xlsx-sTable3-Unnamed_260
Caption: for WLI included locomotion, behavior, nervous system development, neuron projection and neurogenesis (Supplementary Table **S3**)  Supplementary Table S3
Genes (5): RMDN2 SIN3B SLIT3 WIPF3 ZBTB7C

Column: 41598_2021_92993_MOESM3_ESM.xlsx-sTable3-Unnamed_261
Caption: for WLI included locomotion, behavior, nervous system development, neuron projection and neurogenesis (Supplementary Table **S3**)  Supplementary Table S3
Genes (5): RND2 SLC11A2 SMARCC1 XPA ZDHHC7
